Paper: PMC10526755
Source: Rummagene, which extracts columns of genes from supplementary tables. Genes are given as human symbols even where the study used another organism, and not in the table's order.

Column: biomolecules-13-01395.nxml--Unnamed_2
Caption: < 0.05. Eighteen proteins were elevated, while 14 proteins were decreased, in delirium cases (**Table 2**)  Upregulated and Downregulated Proteins Between Matched Delirium and Non-Delirium SamplesGene SymbolACANCFL1CXCL11H2AFZMUC1NAMPTINSCD97ICOSPARK7FAM107BCD38NGFPPIFTHPODCNMICAHAPLN1CTSVGNLYCXCL6CCL2MMP14MSNCHRDL1PROCCCL28CTSDFSTL1IGFBP2PTPN6PRKCA
Genes (31): PTPN6 DCN FSTL1 FAM107B PPIF NAMPT CTSD MUC1 INS CCL28 PARK7 CXCL11 NGF CD38 PROC CFL1 MICA H2AZ1 CHRDL1 IGFBP2 GNLY MSN ICOS CCL2 CTSV THPO PRKCA ACAN MMP14 HAPLN1 CXCL6
